Gene lists read by software from the paper's tables and supplementary files (Rummagene). Names were converted to human gene symbols, whatever the organism studied; row order is not kept.

Genes (11): PLA2G5, PLA2G2E, PLA2G12A, PLA2G3, PLA2G2D, PLA2G2C, PLA2G12B, PLA2G10, PLA2G2A, PLA2G2F, PLA2G1B
Column: molecules-25-04459.nxml--Official_Name
Caption: the late 19th century [1]. Secreted PLA2s (sPLA2s) are a group of PLA2 enzymes (**Table 1**)  Classification of secretory phospholipases A2PLA2G1BPLA2G2APLA2G2CPLA2G2DPLA2G2EPLA2G2FPLA2G3PLA2G5PLA2G10PLA2G12APLA2G12B

Paper: PMC7583969
